Paper: PMC12518131
Gene lists read by software from the paper's tables and supplementary files (Rummagene). Names were converted to human gene symbols, whatever the organism studied; row order is not kept.

Column: 41388_2025_3541_MOESM1_ESM.pdf-1-GPX7
Genes (17): CACHD1, CDH1, DNMT1, EPCAM, FAM216A, FGD1, HELLS, KLF4, LGR6, MYC, NASP, NOL9, NUP107, PRNP, PTTG1, RANBP1, TMEM237

Column: 41388_2025_3541_MOESM1_ESM.pdf-1-CDH1
Genes (17): ABCG2, ALCAM, CCNB1IP1, CDK6, CXCR4, DNMT1, EPCAM, FGD1, GPX7, HELLS, ILF3, ITGA2, KLF4, PRNP, PTTG1, SOX2, TMEM237

Column: 41388_2025_3541_MOESM6_ESM.xlsx-SI_DATASET_S5-SI_Dataset_S5_Proteins_modulated_by_σ1R_knockdown_without_transcript_changes_in_DU145_cells
Genes (289): AAMDC, ABCF2, ABHD14B, ABRACL, ACBD6, ACSL4, ACTG1, ACTR10, ADD1, ADD2, ADO, AIDA, AKT1, ALDH16A1, ALDH9A1, ALDOC, ANKRD39, ANXA1, APOBEC3C, APOL2, ARAP1, ARF6, ARHGAP1, ARHGAP18, ARHGDIA, ARHGEF12, ARMC10, ARMC6, ARPC1B, ARPC5, ARRB2, ASNS, ASPH, ATG9A, BCAT1, BLOC1S5, BLTP3A, BLVRA, BLVRB, BUD31, CACYBP, CAPN1, CAPNS1, CASC3, CASP8, CBFB, CBR1, CBR3, CCDC77, CCDC9, CD47, CD70, CD9, CDC42, CHD5, CHLSN, CHMP5, CHMP7, CISD1, CLIC4, COA3, COASY, COPS7B, CRABP2, CRLF3, CSRP1, CSTB, CTTN, CUTC, CYP24A1, DBNL, DCAF8, DENND4C, DERA, DHPS, DIS3L2, DLG1, DNPH1, DPP9, DPYSL3, DSC2, DUS3L, DVL2, DYNLL2, EBF2, EGFR, EHD4, EIF4EBP1, ELP5, EML2, EPN1, ERAP1, ERI3, EXOC2, EXOC6, FAH, FAM111A, FAM111B, FAM3C, FANCI, FBXO4, FCHO2, FIBP, FKBP5, FLNB, FLOT2, FMNL1, FOCAD, GALC, GDI2, GLTP, GNE, GSR, GSTO1, GTPBP2, HAGH, HEATR5A, HEMK2, HIC2, HINT3, HNRNPUL2, HPS5, IDH2, IFT56, IFT74, INF2, IRF3, IRGQ, ITGA6, IVNS1ABP, KAT7, KCTD3, KCTD5, KIF13B, KIF14, LASP1, LGALS1, LMNA, LRRFIP1, LSS, LTN1, LYRM7, LZTFL1, MAP2K1, MAP7D1, MAPK3, MAPT, MARCKS, MBNL1, MCMBP, MICAL1, MIEN1, MPDZ, MSRB3, NCOR1, NDRG3, NEDD4L, NEK7, NFKBIE, NIT1, NME7, NMI, NMNAT1, NNMT, NT5C, NT5E, OARD1, OCRL, OPTN, OTUD7B, PACSIN2, PARVA, PCYT2, PDE6D, PDIA4, PDLIM1, PDPR, PFAS, PFKL, PFKM, PGK1, PHLDA1, PI4KA, PICALM, PKM, PLCG1, PLEC, PMM1, PODXL2, POMP, PPM1E, PPP1R14B, PPP6R2, PRDX5, PRIM1, PSAT1, PSMG1, PSMG2, PSPH, PTPN12, PTPN18, PTPRF, PTS, QSOX2, RAB3A, RAB3GAP1, RABEP2, RABGAP1L, RABL6, RAC1, RAI14, RALB, RCCD1, RHOC, RNF213, RNF214, RNF5, RPS6KA3, RPS6KA4, S100A11, S100A16, S100A6, SAC3D1, SCAF1, SCRN1, SCRN2, SDHAF2, SEC23B, SERPINB6, SETD7, SF1, SH3BGRL3, SHOC2, SIRT1, SKIC2, SLK, SMAD2, SMARCA1, SMURF2, SNAP29, SNX15, SP100, SPATS2L, SPC24, SRGAP1, SRRT, STAT2, STAT5B, STC2, STIM1, STUB1, SUGP2, SUN2, SYTL4, TALDO1, TAX1BP3, TBCC, TCEAL3, TDRD7, TES, TLN1, TNPO3, TOR1AIP1, TOR4A, TPM1, TPM4, TRIM16, TRIM23, TSEN15, TST, TTC5, TXN, UACA, UBE2L6, UBE2Q1, UBXN1, UPP1, USP8, UVRAG, VASP, VAT1, VIM, VPS33B, WIPF2, WNK1, XPR1, ZMAT2, ZMYND8, ZNF579

Column: 41388_2025_3541_MOESM6_ESM.xlsx-SI_DATASET_S5-Unnamed_1
Genes (223): AAAS, ABCB10, ACP6, ACSF3, ACTR5, ADAM17, AGTRAP, AK2, ALDH1B1, ALG5, AP4E1, ATAD3A, ATAD3B, ATPAF1, AUP1, BCS1L, BNIP1, C1orf174, C9orf78, CASP3, CCDC93, CD46, CELF2, CHCHD1, CHCHD7, CKAP2, CLUH, COL4A2, COMMD1, COPS7A, COX7A2L, CRTAP, CTCF, CTNNA1, CTNNB1, CXADR, CYP51A1, DBT, DCTD, DDX31, DDX43, DDX47, DDX54, DHCR7, DHX37, DNAAF5, DPP7, ELOF1, ETNK1, FADS2, FAHD2A, FAR1, FASN, FASTKD2, FDX1, FNDC3A, FOXRED1, FRYL, FYTTD1, GATC, GET4, GNL2, GOLGA5, GTF3C2, HDIP1, HEATR1, HEXIM1, HOOK1, HTT, IL18, IMMT, IMP3, ISYNA1, ITGA2, KDM1B, KLHDC4, KRR1, LDLR, LEPROTL1, LIMD1, LMBRD1, LMF2, LOXL2, LSM7, LUC7L, LYRM4, MAN1A2, MBOAT7, MICB, MPHOSPH10, MRFAP1, MRPL16, MRPL2, MRPL21, MRPL23, MRPL28, MRPL4, MRPL41, MRPL44, MRPL49, MRPL57, MRPL9, MRPS10, MRPS16, MRPS17, MRPS2, MRPS21, MRPS23, MRPS24, MRPS30, MRPS31, MRPS33, MRPS35, MRPS7, MRPS9, MTIF2, MVD, MYO1D, MYOF, NAGA, NDUFA13, NDUFB4, NDUFS4, NEXN, NFU1, NHS, NOL10, NOL6, NOTCH3, NSA2, NT5DC3, NUDT16, NVL, OCLN, OXSM, P4HA2, PARD6B, PEX14, PHAX, PIGN, PKP3, PLOD2, PNPT1, POFUT1, POGLUT1, POLB, POLDIP2, POLG, PREB, PTDSS2, PTOV1, RBM19, RDH14, RHOF, RIOK3, RLIG1, RPF2, RPL7L1, RPS19BP1, SAP30BP, SDCBP, SLC25A3, SLC25A4, SLC26A2, SLC29A1, SLC35A4, SLC61A1, SLC75A1, SLC7A1, SPAG7, SPG7, SPINT2, SQSTM1, STEAP3, STX12, SUCLG2, SUZ12, THAP11, TIA1, TIMM13, TIMM23, TIMM8B, TMED3, TMED9, TMEM43, TMEM70, TMT1B, TNRC18, TP53BP1, TP53RK, TRIM25, TRIO, TRMT1, TRMT10C, TRMT13, TRUB2, TTC13, TTC4, TUBB3, TXNRD2, UBE2S, UGT8, UQCRQ, USP22, USP36, USP48, UTP14A, UTP23, UTP3, VAMP3, VPS4A, VRK2, WDR43, WDR46, WDR75, WWC1, ZBTB10, ZC3H14, ZCCHC3, ZFPL1, ZFX, ZNF277, ZNF638

Column: 41388_2025_3541_MOESM7_ESM.xlsx-SI_DATASET_S6-SI_Dataset_S6_Local_network_parameters_for_proteins_deregulated_in_σ1R-depleted_DU145_cells
Genes (603): AAMDC, ABCB10, ABCC4, ABCF1, ABHD11, ABR, ABRACL, ACADM, ACBD6, ACO1, ACOT1, ACSF3, ACTG1, ADAM15, AFAP1, AGL, AHNAK, AHNAK2, AK1, AK4, AKAP12, AKR1A1, AKR1B1, ALAD, ALAS1, ALDH16A1, ALDH1A3, ALDH1B1, ALDH2, ALDH3B1, ALG6, ANKRD39, ANXA1, APIP, APOBEC3C, ARF6, ARHGAP35, ARHGAP8, ARHGDIA, ARHGEF12, ARHGEF2, ARMC10, ARMC6, ARPC1B, ASF1B, ASMTL, ASNS, ATAD1, ATAD3B, ATG9A, AXL, BAG3, BASP1, BCAM, BCAT1, BCL2L1, BCR, BCS1L, BID, BLOC1S5, BRIX1, C1orf174, C1orf52, C9orf78, CA2, CACYBP, CALU, CAMK2D, CAPG, CAPN1, CASP3, CASP7, CASP8, CAV1, CAV2, CAVIN2, CAVIN3, CBR1, CCDC50, CCDC7, CCDC77, CCDC93, CCDC9B, CCNB1, CD44, CD70, CD9, CDA, CDC42BPB, CDC42EP4, CDCA2, CDCA8, CDCP1, CDK5, CGN, CHAC2, CHCHD1, CHCHD7, CHLSN, CHMP2B, CHMP5, CHURC1-FNTB, CISD1, CIT, CKAP2, CLN6, CLUH, CMBL, CNOT12, CNTNAP1, COA3, COA7, COL4A2, COL6A1, COMMD1, COPG2, COX7A2L, COXFA4L3, CPNE3, CPVL, CRABP2, CREBBP, CRIP1, CSRP1, CSTB, CTH, CTNNA1, CTNNB1, CTSL, CUTA, CUTC, CYP24A1, CYP51A1, DAD1, DAP, DAPK3, DBT, DCP1A, DDAH2, DDI2, DENND4C, DERA, DFFA, DHCR24, DHCR7, DHODH, DHPS, DHRS4, DHRS7, DHX30, DHX37, DIMT1, DIS3L2, DLGAP5, DNLZ, DNMT1, DNTTIP2, DOCK10, DPH5, DPP7, DPY19L1, DPYSL2, DSTN, DUS2, EBF2, EHD2, EHD4, EIF4EBP1, ELOA, EMC1, EMC10, EMC3, EPB41L1, EPCAM, EPHX1, EPN1, ERAP2, ERG28, ERI3, ESYT2, ETNK1, EXD2, EXOC2, EXOC3, EXOG, FAM111B, FAM241B, FANCI, FAR1, FASTKD2, FBXO4, FCF1, FCHO2, FHL1, FHL2, FHOD1, FIBP, FIS1, FKBP10, FKBP11, FLNB, FLOT2, FMNL1, FNDC3B, FYTTD1, FZD6, GALC, GALNS, GATC, GCC2, GCLC, GDAP1, GET3, GGCX, GIGYF1, GINS3, GLA, GLMN, GLRX, GNAI1, GRAMD1A, GRAMD2B, GRPEL2, GSDME, GTF3C2, GTPBP2, GTSE1, HAGH, HDAC7, HDDC3, HDIP1, HEMK2, HEXIM1, HIBADH, HIGD1A, HMGCS1, HMGN5, HMMR, HMOX1, HMOX2, HPSE, HSPA9, HSPH1, ICAM1, ICMT, IDH2, IFT56, IGF2BP1, IGF2BP3, IGSF3, IL18, IL27RA, IMMT, IMP4, IMPDH2, INCENP, IPO4, IQGAP1, ISG20, ISYNA1, ITGA2, ITGA6, ITGB4, ITGB5, IVNS1ABP, KANK2, KCTD3, KDM1B, KIF11, KIF15, KIF22, KIF2C, KIF4A, KLHDC4, KLHL6, KYAT1, LASP1, LEPROTL1, LGMN, LIMCH1, LMBRD1, LMF2, LOXL2, LPCAT1, LPGAT1, LRP1, LRPPRC, LRRC20, LRRFIP1, LSS, LTN1, LUZP1, LY6K, LZTFL1, MACF1, MAN1A2, MAP1B, MAP7D1, MAPK13, MCAM, MCCC2, METTL17, METTL2B, MGLL, MGMT, MICAL2, MICB, MMACHC, MPRIP, MRFAP1, MRPL1, MRPL15, MRPL23, MRPL28, MRPL33, MRPL41, MRPL9, MRPS21, MRPS23, MSN, MSRB3, MT-ATP6, MVD, MVP, MYO18A, MYO1D, NAGA, NAMPT, NCAPH2, NCEH1, NDRG1, NDRG3, NDUFA13, NEXN, NFXL1, NGDN, NHS, NIBAN1, NIBAN2, NINJ1, NMI, NMNAT1, NMRAL1, NNMT, NNT, NOL3, NOP53, NOP9, NOTCH2, NOTCH3, NPM3, NQO1, NQO2, NRM, NT5C, NT5DC3, NT5E, NUB1, NUDC, NVL, OARD1, OCIAD2, OCLN, OCRL, OGFR, OPTN, OSBPL3, OVCA2, OXA1L, P4HTM, PABPN1, PAPSS2, PARD6B, PARP4, PATJ, PBXIP1, PCLAF, PCYOX1L, PDAP1, PDCD4, PDCD6, PDE6D, PDIA4, PDLIM1, PDLIM2, PDXK, PEG10, PEX14, PFKL, PGM3, PGM5, PHLDA1, PHLDB1, PHLDB2, PKP3, PLEC, PLEKHG4, PLOD2, PML, PNPT1, PODXL2, POFUT1, POGLUT1, POLG, POMGNT1, POMP, PPM1E, PPM1F, PPP1R18, PPT1, PREB, PRKAR2B, PRKDC, PRMT5, PROCR, PRUNE1, PRXL2A, PSMB9, PTDSS2, PTGES, PTK2, PTOV1, PTPN1, PTPN18, PTPRE, PXK, QSOX2, QTRT2, RAB27A, RAB31, RAB3A, RAB3B, RAB3GAP1, RAB3GAP2, RABGEF1, RABGGTA, RABGGTB, RAC1, RACGAP1, RALB, RAPH1, RBKS, RBM19, RBMS2, RBMXL1, RBP7, RCC2, RDH10, REPIN1, RGS10, RHBDF2, RHEB, RHOC, RIOK3, RIPOR1, RPF1, RPF2, RPS19BP1, RRS1, S100A10, S100A6, SAC3D1, SACK1H, SAMHD1, SCRN2, SDHAF2, SEC14L1, SELENOI, SEMA4B, SEPTIN5, SEPTIN6, SERPINB1, SETD7, SH3BGRL3, SIGMAR1, SKIC2, SKIC3, SLC16A1, SLC25A15, SLC25A3, SLC26A2, SLC35F2, SLC38A2, SLC3A2, SLC61A1, SLC6A6, SLC75A1, SMAD2, SMARCA1, SMARCA2, SMARCC1, SMURF2, SNX15, SP100, SPAG1, SPC24, SPDL1, SPG7, SPINT2, SPTLC2, SRGAP1, SRRT, SSH3, STAMBPL1, STAT5B, STAT6, STK39, SUGP2, SUN2, SURF2, SVIP, SYNJ2BP-COX16, SYNPO, SYTL4, TACSTD2, TAOK3, TARS3, TASOR2, TAX1BP3, TBC1D2, TCEAL3, TENT2, TES, TIMCC, TIMM8B, TLCD4, TLN1, TM2D3, TM9SF1, TMED3, TMED5, TMED7-TICAM2, TMEM120A, TMEM68, TMEM70, TMEM97, TMOD3, TMT1B, TNFAIP2, TNPO3, TOR1AIP1, TOR4A, TP53BP1, TPM4, TRADD, TRIM16, TRIM23, TRIM56, TRIOBP, TRMT1, TRMT10C, TRMT13, TRUB2, TSC22D4, TSEN15, TST, TTC13, TTC39C, TTC4, TTF2, TUBA4A, TUBB2B, TUBB3, UACA, UAP1, UBE2C, UBE2H, UBE2L6, UBE2S, UBE2T, UBE3A, UGT8, UPP1, USP8, UTP20, UTP23, VAMP4, VAMP7, VANGL1, VASP, VIM, VRK1, VRK2, WBP2, WDR45, WDR46, WDR75, WNK1, XPO5, XPR1, YARS2, YRDC, YWHAG, ZBTB10, ZC2HC1A, ZCCHC3, ZFPL1, ZFX, ZMAT2, ZNF185, ZNF277, ZNF346, ZNF512

Column: 41388_2025_3541_MOESM7_ESM.xlsx-SI_DATASET_S6-Unnamed_1
Genes (602): AAMDC, ABCB10, ABCC4, ABCF1, ABHD11, ABR, ABRACL, ACADM, ACO1, ACOT1, ACSF3, ACTG1, ADAM15, AFAP1, AGL, AHNAK, AHNAK2, AK1, AK4, AKAP12, AKR1A1, AKR1B1, ALAD, ALAS1, ALDH16A1, ALDH1A3, ALDH1B1, ALDH2, ALDH3B1, ALG6, ANKRD39, ANXA1, APIP, APOBEC3C, ARF6, ARHGAP35, ARHGAP8, ARHGDIA, ARHGEF12, ARHGEF2, ARMC10, ARMC6, ARPC1B, ASF1B, ASMTL, ASNS, ATAD1, ATAD3B, ATG9A, AXL, BAG3, BASP1, BCAM, BCAT1, BCL2L1, BCR, BCS1L, BID, BLOC1S5, BRIX1, C1orf174, C1orf52, C9orf78, CA2, CACYBP, CALU, CAMK2D, CAPG, CAPN1, CASP3, CASP7, CASP8, CAV1, CAV2, CAVIN2, CAVIN3, CBR1, CCDC50, CCDC7, CCDC77, CCDC93, CCDC9B, CCNB1, CD44, CD70, CD9, CDA, CDC42BPB, CDC42EP4, CDCA2, CDCA8, CDCP1, CDK5, CGN, CHAC2, CHCHD1, CHCHD7, CHLSN, CHMP2B, CHMP5, CHURC1-FNTB, CISD1, CIT, CKAP2, CLN6, CLUH, CMBL, CNOT12, CNTNAP1, COA3, COA7, COL4A2, COL6A1, COMMD1, COPG2, COX7A2L, COXFA4L3, CPNE3, CPVL, CRABP2, CREBBP, CRIP1, CSRP1, CSTB, CTH, CTNNA1, CTNNB1, CTSL, CUTA, CUTC, CYP24A1, CYP51A1, DAD1, DAP, DAPK3, DBT, DCP1A, DDAH2, DDI2, DENND4C, DERA, DFFA, DHCR24, DHCR7, DHODH, DHPS, DHRS4, DHRS7, DHX30, DHX37, DIMT1, DIS3L2, DLGAP5, DNLZ, DNMT1, DNTTIP2, DOCK10, DPH5, DPP7, DPY19L1, DPYSL2, DSTN, DUS2, EBF2, EHD2, EHD4, EIF4EBP1, ELOA, EMC1, EMC10, EMC3, EPB41L1, EPCAM, EPHX1, EPN1, ERAP2, ERG28, ERI3, ESYT2, ETNK1, EXD2, EXOC2, EXOC3, EXOG, FAM111B, FAM241B, FANCI, FAR1, FASTKD2, FBXO4, FCF1, FCHO2, FHL1, FHL2, FHOD1, FIBP, FIS1, FKBP10, FKBP11, FLNB, FLOT2, FMNL1, FNDC3B, FYTTD1, FZD6, GALC, GALNS, GATC, GCC2, GCLC, GDAP1, GET3, GGCX, GIGYF1, GINS3, GLA, GLMN, GLRX, GNAI1, GRAMD1A, GRAMD2B, GRPEL2, GSDME, GTF3C2, GTPBP2, GTSE1, HAGH, HDAC7, HDDC3, HDIP1, HEMK2, HEXIM1, HIBADH, HIGD1A, HMGCS1, HMGN5, HMMR, HMOX1, HMOX2, HPSE, HSPA9, HSPH1, ICAM1, ICMT, IDH2, IFT56, IGF2BP1, IGF2BP3, IGSF3, IL18, IL27RA, IMMT, IMP4, IMPDH2, INCENP, IPO4, IQGAP1, ISG20, ISYNA1, ITGA2, ITGA6, ITGB4, ITGB5, IVNS1ABP, KANK2, KCTD3, KDM1B, KIF11, KIF15, KIF22, KIF2C, KIF4A, KLHDC4, KLHL6, KYAT1, LASP1, LEPROTL1, LGMN, LIMCH1, LMBRD1, LMF2, LOXL2, LPCAT1, LPGAT1, LRP1, LRPPRC, LRRC20, LRRFIP1, LSS, LTN1, LUZP1, LY6K, LZTFL1, MACF1, MAN1A2, MAP1B, MAP7D1, MAPK13, MCAM, MCCC2, METTL17, METTL2B, MGLL, MGMT, MICAL2, MICB, MMACHC, MPRIP, MRFAP1, MRPL1, MRPL15, MRPL23, MRPL28, MRPL33, MRPL41, MRPL9, MRPS21, MRPS23, MSN, MSRB3, MT-ATP6, MVD, MVP, MYO18A, MYO1D, NAGA, NAMPT, NCAPH2, NCEH1, NDRG1, NDRG3, NDUFA13, NEXN, NFXL1, NGDN, NHS, NIBAN1, NIBAN2, NINJ1, NMI, NMNAT1, NMRAL1, NNMT, NNT, NOL3, NOP53, NOP9, NOTCH2, NOTCH3, NPM3, NQO1, NQO2, NRM, NT5C, NT5DC3, NT5E, NUB1, NUDC, NVL, OARD1, OCIAD2, OCLN, OCRL, OGFR, OPTN, OSBPL3, OVCA2, OXA1L, P4HTM, PABPN1, PAPSS2, PARD6B, PARP4, PATJ, PBXIP1, PCLAF, PCYOX1L, PDAP1, PDCD4, PDCD6, PDE6D, PDIA4, PDLIM1, PDLIM2, PDXK, PEG10, PEX14, PFKL, PGM3, PGM5, PHLDA1, PHLDB1, PHLDB2, PKP3, PLEC, PLEKHG4, PLOD2, PML, PNPT1, PODXL2, POFUT1, POGLUT1, POLG, POMGNT1, POMP, PPM1E, PPM1F, PPP1R18, PPT1, PREB, PRKAR2B, PRKDC, PRMT5, PROCR, PRUNE1, PRXL2A, PSMB9, PTDSS2, PTGES, PTK2, PTOV1, PTPN1, PTPN18, PTPRE, PXK, QSOX2, QTRT2, RAB27A, RAB31, RAB3A, RAB3B, RAB3GAP1, RAB3GAP2, RABGEF1, RABGGTA, RABGGTB, RAC1, RACGAP1, RALB, RAPH1, RBKS, RBM19, RBMS2, RBMXL1, RBP7, RCC2, RDH10, REPIN1, RGS10, RHBDF2, RHEB, RHOC, RIOK3, RIPOR1, RPF1, RPF2, RPS19BP1, RRS1, S100A10, S100A6, SAC3D1, SACK1H, SAMHD1, SCRN2, SDHAF2, SEC14L1, SELENOI, SEMA4B, SEPTIN5, SEPTIN6, SERPINB1, SETD7, SH3BGRL3, SIGMAR1, SKIC2, SKIC3, SLC16A1, SLC25A15, SLC25A3, SLC26A2, SLC35F2, SLC38A2, SLC3A2, SLC61A1, SLC6A6, SLC75A1, SMAD2, SMARCA1, SMARCA2, SMARCC1, SMURF2, SNX15, SP100, SPAG1, SPC24, SPDL1, SPG7, SPINT2, SPTLC2, SRGAP1, SRRT, SSH3, STAMBPL1, STAT5B, STAT6, STK39, SUGP2, SUN2, SURF2, SVIP, SYNJ2BP-COX16, SYNPO, SYTL4, TACSTD2, TAOK3, TARS3, TASOR2, TAX1BP3, TBC1D2, TCEAL3, TENT2, TES, TIMCC, TIMM8B, TLCD4, TLN1, TM2D3, TM9SF1, TMED3, TMED5, TMED7-TICAM2, TMEM120A, TMEM68, TMEM70, TMEM97, TMOD3, TMT1B, TNFAIP2, TNPO3, TOR1AIP1, TOR4A, TP53BP1, TPM4, TRADD, TRIM16, TRIM23, TRIM56, TRIOBP, TRMT1, TRMT10C, TRMT13, TRUB2, TSC22D4, TSEN15, TST, TTC13, TTC39C, TTC4, TTF2, TUBA4A, TUBB2B, TUBB3, UACA, UAP1, UBE2C, UBE2H, UBE2L6, UBE2S, UBE2T, UBE3A, UGT8, UPP1, USP8, UTP20, UTP23, VAMP4, VAMP7, VANGL1, VASP, VIM, VRK1, VRK2, WBP2, WDR45, WDR46, WDR75, WNK1, XPO5, XPR1, YARS2, YRDC, YWHAG, ZBTB10, ZC2HC1A, ZCCHC3, ZFPL1, ZFX, ZMAT2, ZNF185, ZNF277, ZNF346, ZNF512
